Source: Rummagene, which extracts columns of genes from supplementary tables. Genes are given as human symbols even where the study used another organism, and not in the table's order.

Genes (10): ACTB ADAMTS2 CCN2 CCN4 CXCL5 ELN FN1 IL6 THBS1 TP53
Column: 12672_2024_Article_1225.nxml-Table_1-Node

Genes (10): ACTB ADAMTS2 ATP5F1A ATP5F1B CCN2 CCN4 CXCL5 ELN THBS1 TP53
Column: 12672_2024_Article_1225.nxml-Table_1-Ensembl

Paper: PMC11319544
